Paper: PMC12721125 (part 125 of 164)
Source: Rummagene, which extracts columns of genes from supplementary tables. Genes are given as human symbols even where the study used another organism, and not in the table's order.

Column: peerj-13-20467-s006.xlsx-c5_go_v2023_2_Hs_symbols-Unnamed_610
Genes (267): GPR37L1, TTLL13, PSMD11, TANC2, GGT1, EPHA5, GZMH, WNT4, SLC6A18, RASGRP2, STXBP1, USP22, RFX8, OR52N4, PPP3CB, MMP2, LYG1, PRR5, ICAM1, TNFAIP6, NCKIPSD, XRCC3, MALT1, RBP4, SCARB1, VEGFC, ZBTB17, SIRT1, PSMD8, NR5A1, NKX3-1, RAB11FIP2, PPP1R9A, FIS1, ZFP36L1, XPNPEP1, TRAF5, PIAS4, LCE1C, ZC3H12A, NT5E, PA2G4, HTR2B, HOOK1, SLC4A5, NCOA1, RUNX2, SETMAR, TIE1, PARK7, MYC, PPP3CA, SPRY2, SLAMF6, RAB13, LITAF, SFXN2, PAX6, PTPRU, JAK2, PDE2A, RDX, RANGAP1, INO80, SYNPO2L, MGARP, OR10G7, LBH, GRM6, INSM1, NCOR1, RAB42, KLHL42, PAK1, SIRT4, GMIP, USHBP1, PPARD, LRP6, PRICKLE1, RECK, LRP8, TMEM106A, NKD1, GREM2, SPANXA1, KCNJ10, ZNF35, KIR2DS1, GPIHBP1, PARVA, TOR1A, PINK1, RYR2, RNASEH2A, HTRA3, RFPL1, MXRA8, PHLDB2, JTB, NME8, MYBBP1A, PLEKHM1, SP1, MYO7A, TUBGCP6, USP42, MSR1, SF3B4, HSP90AA1, WRNIP1, KCNMB4, NDUFS6, MYBL1, MPP1, TGFB1, HOXC11, ITGB1, NEFH, WFS1, PTGR1, STK11, MRPS14, PRKN, YAP1, SMPD3, GSTO1, UBQLN1, SFTPD, LAMA1, SENP1, NCDN, HCLS1, PAICS, KRT10, GCNT2, FOXJ3, OPRM1, RALY, XK, SHOC2, PLAG1, IQSEC1, GJA1, GFRA3, KATNB1, S100A10, KIF13A, GJE1, VSTM5, PCSK1, NIPSNAP2, SLC22A14, RIMS4, NPPA, TRAF6, GLUL, TMEM74, TRIM28, MYO7B, SORL1, IAPP, RIOK3, NEUROD2, MICA, PDE4DIP, RPS6KB2, S100A7, MRPS7, RSF1, SESTD1, INSR, TYK2, XRN1, TRIB3, SETD2, PTPN9, HFE, PAX5, SLC44A4, FZR1, FASTKD4, PIWIL4, HAP1, PSMD13, RAB11A, PPP4R3A, WWC2, TMEM130, PRKACG, GALNT5, ZBTB46, MAPK7, OR52R1, HACE1, GKAP1, IL10, LCOR, PAK3, ZNF106, OAS2, PPIA, SPINK5, PRM3, KITLG, GART, NLRP2B, MRPS31, PTPRN, PLEKHA1, SCAPER, FGF19, PFKL, NOX4, SCIN, TBX18, GRM5, TBC1D15, MOGAT1, PDXP, LHCGR, ZW10, WNT5A, LMOD3, GNA15, SNX9, PLK4, KIF3B, GPAT4, VEGFD, ITGA1, SEMA3E, NALF2, TRIM64, PTPRA, IPO7, POLGARF, IDH1, HTRA2, MZB1, NDUFAF2, HAUS2, GNAI3, RAB3B, ROR1, SRSF6, LCE3C, UGT1A6, HIF1A, STC2, MET, KCNA10, NKX6-1, RAMP3, RTN4RL2, STN1, RAD54L, INSL6, PATZ1, LOC102724560, PTGES3, H2AX, HAPLN3, WDPCP, PCDHGC3, MAFF, MCOLN2

Column: peerj-13-20467-s006.xlsx-c5_go_v2023_2_Hs_symbols-Unnamed_611
Genes (265): PLEKHM2, H2AZ1, RNASEH2B, TRIM13, XCL1, MYC, ZNF268, RUNX3, XRN2, NODAL, GRN, HAUS3, HIP1, USP3, MRPS33, MYO9A, WDR11, RORA, TYRO3, TCF3, HAPLN4, OR52W1, LRRK1, TRIM64B, LYG2, SASH1, SLC4A5, KLF4, INPPL1, GPR4, MPPE1, LRPPRC, TBC1D16, SOD1, SLAMF8, RBPJ, STK38, RAB7B, KIF13B, RPS6KC1, SNCA, PPP3CB, RAD54L2, NAMPT, YWHAE, PYCARD, NCS1, IQGAP1, GATB, SLC11A1, FOXM1, MTMR2, NEO1, RFLNA, HCST, MRPS9, NQO1, RFWD3, MAP3K8, KIF4A, SPSB1, MYD88, TPBG, SS18, WNT1, KRT12, HTRA4, SERPINA1, GRM7, MICB, RIPK1, RTRAF, NTN1, SIN3A, TMEM132A, PLK5, RIT2, ROR2, LDLR, PXDN, SFXN3, GRIA1, MAFG, KIR2DS2, LRRK2, GSTZ1, SIRT6, RAB3D, LILRA5, PADI2, NCK1, NDE1, TXNDC9, HGSNAT, LCK, PANK1, PAK6, SYAP1, PRMT7, PFKM, TNFRSF1A, OSM, KCNN1, MYBL2, NRARP, PTPRO, KLHL8, RAB4A, TRIM46, NDUFAB1, SHROOM2, MMP24, TTLL2, HOXC13, STH, PDXK, PARVB, GNA12, RARA, NEFL, IL12B, ZBTB7A, PAX5, MYCL, MDK, KANK1, PAK2, PI4KA, FKBP8, SPN, GCNT4, GAN, IRX1, YY1, SCN11A, PPARG, MGST2, GLB1, PDE3A, SBF2, SEZ6, GNAQ, VPS4A, LAMA2, IRF1, PPP3R1, KANSL1, TGFB2, NKX6-2, SLC6A2, GZMM, KCNA5, KCNA2, PTPRA, SHARPIN, PTGIS, ZNF366, PPID, KCNJ16, XRCC5, GFY, USP47, GALNT6, PSMD9, WNT5A, GPNMB, OR10G8, NKD2, SP100, RASD2, PRMT1, NPY5R, SORT1, PAXIP1, SYPL2, ID3, MOGAT2, TIGAR, PRKAG1, PARP1, LCE1D, UGT1A7, PKM, WWC3, XPA, ITPKA, PIBF1, HDAC1, RELA, NKAIN1, NDUFS7, HOOK2, HSP90B1, GML, PRKAA1, RAB43, PPP1R9B, GPCPD1, PCDHGC4, SCUBE1, IDO1, OAS3, TMEM165, NOA1, PLK4, SLC24A4, PLAGL1, HARS1, SF3B5, WDR1, RASGRP3, HTR2C, SLC4A7, SFRP1, EPHA6, SPANXA2, TECPR1, METTL23, PSMD12, PDLIM5, NAB1, INSR, VIP, POLN, GLI1, UBQLN2, PTGR2, STX1B, GJC2, TRAF6, HCRT, NCOA2, GNAI1, ICAM1, INSRR, MRPS15, RAB15, PTPRC, ZWILCH, PDCD1LG2, PHB2, ZFP36L2, RANBP9, USP9Y, SDC4, PIP5K1A, PRR5L, XPNPEP2, MATR3, NFAT5, WDR47, NLRP6, TREM2, FGF2, OR52N5, ZEB1, SEMA3F, S100A6, LMCD1, TMOD1, ICE1, PCGF3, TAOK2, ITGA5, PPP4R3B

Column: peerj-13-20467-s006.xlsx-c5_go_v2023_2_Hs_symbols-Unnamed_612
Genes (260): ICE2, NCOA6, RARB, SCN1A, PCDHGC5, WWOX, RPS6KL1, PRKAG2, HDAC2, NBL1, SLC25A31, SFXN4, KIR2DS5, INSRR, PPM1A, SLC10A7, TMOD2, GATC, NEK10, MTMR4, IRX2, GNGT1, TRIM64C, RAB44, NCK2, SNX5, SPSB2, KANSL2, OVOL1, KCNA3, MYC, EPHA7, TMEM165, PANK2, PSMD13, RAB4B, MDM2, PDCD4, GTPBP1, NTNG1, SPANXB1, GRN, RAPSN, NRP1, PTGS1, WNT10B, PKD1, RAC1, WDR19, PRMT5, ZNF592, ORM1, H2AZ2, LCN2, PRRC1, LDLRAD4, RELN, NLRP6, GPD1, NAB2, PDZRN3, TIRAP, PBRM1, KCNN2, NLGN4X, RORB, MMP3, ITSN1, SLC6A20, RAB1A, SH2B1, NGF, ZBTB14, UBN1, HSPA1L, GUCA1ANB-GUCA1A, LRRC10, FOXN3, VPS18, TAFAZZIN, KMO, RGCC, NR1H2, NOG, GLI3, S1PR1, LCE1E, PLAGL2, TREX1, RNF10, SCARB1, PIK3CA, MICAL2, PGAP1, XPNPEP3, HTR3A, STING1, SYN1, MIF, LIMS1, MRPS34, ZNHIT1, KARS1, GSAP, YARS1, FGF20, KIF4B, GNA13, MRPS16, XCL2, UBQLN4, GPR55, ZFP36L1, STXBP1, LRRK2, SLC11A1, PRCP, SPACA3, ROS1, NKAIN2, NOCT, VPS4B, PHF10, GLG1, SLC4A8, LDOC1, XRCC6, IRS1, PDE4B, GALNT7, KRT13, HDAC1, GDF15, PREX1, LTC4S, PCGF5, GANAB, MT-ATP6, SOX30, RUBCN, ZBTB7B, PLN, TENT2, TENM1, SEMA3G, PPARGC1B, SPON2, INTU, NDEL1, IL12RB1, USP49, SIRT7, HIGD1A, TTLL3, SDCBP, KIF16B, TRAF7, SPARC, KLRC4-KLRK1, PTGR3, MYO18A, MKI67, SERPINA10, PALLD, LYPLA1, NLRP7, NDUFS8, LAMB1, GPSM2, PARP14, NEUROD1, MAFK, HAUS4, XRCC1, NR1D1, GNPNAT1, MYCN, HARS2, RC3H1, SLC4A7, SF3B6, ZNF304, IFT20, RNASEH2C, RAP1A, TRIM2, WLS, SLC15A2, SHC1, HAS1, MYF6, ITGB1BP1, OR10G9, TGFB3, MIA3, IRF4, ZNF385A, ICOS, MBOAT7, YAP1, SINHCAF, PRKAA2, PTPRB, PAXX, RAG1, PSME1, GNAI2, PAX2, PROK2, TPGS1, KCNJ2, HOOK3, PEAK1, STOX1, RASGRP4, POLR1A, COXFA4, PRKACA, MYRF, MOGAT3, RABGEF1, TNIK, HOXC4, RFLNB, PADI6, NEU1, RASSF5, SFRP1, WFS1, ZNF703, KCTD17, GHRL, PPT1, PLIN3, MAPK14, UBASH3B, PKP3, OR52P1, SCN5A, TBC1D17, HIP1R, FLCN, UTP14C, LMO1, PTPRS, PTPRE, TAOK3, TRPC5, SAMSN1, PAK3, IQGAP2, SCUBE2, UGT1A8, IDO1, STAT1, MRRF, GRIP2, HTT, TMEM258, USP8

Column: peerj-13-20467-s006.xlsx-c5_go_v2023_2_Hs_symbols-Unnamed_613
Genes (258): RAB4A, RPS3, FOXO4, PUM2, STK16, SPHK1, TPRG1L, GLP1R, NOS2, SDF4, PLD1, GALNT8, KIFC1, PRKACB, H2BC10, SFRP2, OR52R1, SANBR, NDUFV1, PBX1, NME5, MAGEA1, RAB21, PANK3, SLC11A1, RAG2, OVOL2, UGT1A9, MKKS, PRSS21, SIRT1, GRIPAP1, RNF167, GCDH, IP6K2, PEG10, FGF21, OR10H1, TBC1D24, PRKAG3, GK2, PAFAH1B2, KLRK1, HPCA, PKD2, H2BC1, SIX2, HIPK3, PRKAR1A, PIK3R1, NGFR, TENT4A, NHERF1, RGCC, SHPK, ZNF638, GRXCR1, TGFBR1, VAV1, GRB10, MYOCD, KIR3DL1, ITGA1, PALM, NCAM1, NR1D2, NKAIN3, PCSK4, PBRM1, GGT5, PRDM11, HTR3B, KIF17, IFT25, MYF5, TRIM21, TRPV2, RC3H2, ORM2, POLR1B, ITGB2, GNPTAB, ZDHHC16, IRX3, ZNF580, TSLP, VCX, IL13, NCEH1, RARG, FLNA, SRC, RNASEL, NEK2, LEP, NCKAP1, LTF, KCNA4, GUSB, NTN1, LEMD2, MCAM, SPATA16, SERPINA11, PPP3CA, PLSCR1, MVB12A, ICOSLG, PTPRC, STRADA, NAV2, SPSB3, MYCL, OR56A1, STAT3, STYXL1, SPACA3, PCGF2, LMO2, RAP1B, XIAP, INVS, SCN9A, KCNJ3, HDAC3, KAT2A, HOXD10, TAGLN, SFPQ, XBP1, PLPP2, SLC4A9, MOGS, NMNAT1, WNK4, HAUS5, NEU2, SCUBE3, TMEM167A, TRHDE, RAET1E, NOS3, IER3, XRCC3, GSG1, MECP2, UVRAG, TMEM59, GNAI3, TNR, LMO4, MT-ATP8, TOMM20, SLC6A3, SLC7A11, SYN2, NAGLU, SAMD10, HIGD1B, VPS35, HDAC6, ID2, LYPLA2, RNF111, RORC, PSME2, SFXN5, LEAP2, PMCH, ZNF764, GDF2, JPH4, LCE1F, PRDM1, UBR4, NDUFS7, GNAI1, GPR61, PDCD7, PHF13, SLC26A3, KYAT1, PSMD14, RBP1, NR1H3, TRIM65, HAS2, NOP2, GNL1, EPHA8, SNX6, SPG11, SH3GLB1, PRPF31, PIKFYVE, SEMA4A, HDAC2, IQGAP3, PSEN1, KANSL3, PARP1, MAPK8IP1, NDN, RSKR, PEX5, XRN1, ZC3H12A, IRF7, XDH, YARS2, TENM2, KRT14, WDR35, PRKACA, KCNN3, GAR1, SCARB2, RAC2, PAX8, YBX3, PTPRU, HSPA4, MSI1, SDC4, RWDD3, PGRMC1, LRRC27, RBBP4, USP51, GLRX, NTNG2, TTLL4, PTGS1, KDM1A, PPP1CC, REST, TBC1D19, HAT1, PTGS2, GPER1, SLC11A2, TLR3, ZIC1, HYAL2, NCOR1, MRPS17, MRPS35, SLC15A3, PARP3, YBEY, PDGFB, LAMB2, UBXN1, ENTPD1, VRK1, RHOA, RAB5A, MMP9

Column: peerj-13-20467-s006.xlsx-c5_go_v2023_2_Hs_symbols-Unnamed_614
Genes (253): SKI, KYAT3, NNT, RAET1G, PEPD, FGF22, MOSPD1, OGT, ZIC3, HAVCR2, SLC5A1, VAV2, PRKCD, PALM2AKAP2, SLC11A2, FSD1, RGS4, STAT5B, HTR3C, NCK1, SLC1A1, PARP9, PSMD10, MED1, IKZF1, PRSS37, PAX9, H2BC11, GLUD1, MSI2, UGT2A1, XRCC5, SGPL1, MRPS5, SPSB4, LMO3, PDE3A, PRKAR1A, RAP1GDS1, HAUS6, SLC26A6, SDK1, GRHL1, SEMA4D, NBL1, PXN, IP6K3, PIAS1, ITGB3, KAT2B, TSC22D4, HOXD13, XRN2, RAB25, PAK2, RAB5B, MVB12B, KRT15, PHF8, GLRA1, TRIM25, PBXIP1, HPS1, NEK6, RET, YAP1, NR2F2, PTPRD, WAPL, LYPLAL1, GCK, PARP14, PURA, IFT27, OSM, PPP1R13L, PANK4, GNAO1, MYCN, PSME3, LPAR1, GATAD2A, TLR4, ZNF609, MPL, LEPROT, PCYT1B, USP7, RBBP5, RNF19A, GUCY2C, PIN1, OR52W1, STK26, TMSB4X, ZFP36L1, SUB1, OLR1, GRK2, RAC3, KDM4C, ITGA10, HDAC6, MAGEA10, TTLL5, PTPMT1, KCNN4, TENT4B, FLT3, WDR44, SEMA4B, RPTOR, GDF3, SEMA5B, IL15, MT-ND1, NMUR2, RNF113A, KCNA5, SIN3A, PMEL, HAX1, SERPINA12, KIFC2, MYOZ1, SAMD12, KIF1A, TRIM10, POU1F1, IQCB1, UBXN2B, PIK3R2, NBN, RHOB, KRIT1, SPHK1, GNPTG, NKAIN4, PRPS1, RCN3, GALNT9, GHRL, HSPA5, RYK, HIGD1C, SLC9A2, NEDD4, HYOU1, SDC1, IRGM, SYN3, TMEM167B, NHERF1, NOP53, PKIB, HECTD1, HAAO, PRICKLE1, ISG15, ZC3H8, TGFBR2, YY1, ID2, SPATA19, SFN, TSPAN32, TANC1, YBEY, SLC6A4, YME1L1, TPX2, NDRG1, YKT6, NR1H3, LEMD3, SPI1, POLR1C, LEP, NEU3, PDX1, SLC15A4, H2BC10, TRIM68, PMFBP1, HLA-DRB1, MAPT, KAT5, GLP2R, IER3IP1, IRX4, SFSWAP, KIR3DS1, ENTPD2, SH3GLB1, PCID2, GRXCR2, SOCS1, WNT1, RAB4B, PLEKHN1, TBC1D2, TENM3, KATNB1, NDUFV2, NCR1, MITF, RB1, GLDN, MLLT11, MYF6, GPIHBP1, OR56A3, PFN1, NKX3-1, LCE2A, STRADB, VPS4A, PSMD2, TOMM22, RBP2, TBCE, PRKCB, SDF4, EPHB1, PMVK, P3H1, XIAP, NCR2, GORASP2, SPACA5, OR10H2, VAPA, MRPS18A, NCKAP1L, ST3GAL1, TP53, PPP3CB, GPR62, LAMC1, UCHL5, LRRC39, GNAI2, PTGS2, NOTCH1, SLC12A1, HDAC3, SIGIRR, PCLAF, VDAC3, MDK, KCNJ4, SART1, LTK

Column: peerj-13-20467-s006.xlsx-c5_go_v2023_2_Hs_symbols-Unnamed_615
Genes (254): LYN, SYAP1, OR56A4, WASHC5, HCCS, SVIL, KCNA1, JAG1, TMTC1, SPATA2, LEP, KISS1R, MOSPD2, SIRT1, PSRC1, TIE1, SQSTM1, PRPS1L1, PRKAR1B, ROR2, PPP3CC, SPACA5B, GNAQ, HDAC6, TTBK1, ISL1, RBP3, PSME3IP1, GLI2, NLGN1, RNF113B, PAPSS1, FGF23, GALNTL5, QRFPR, TPBG, UTY, SIGLEC16, SUFU, KDM5B, KCNJ8, MT-ND2, KAT5, GRK3, NOTCH1, MRPS18B, PXDN, LMO4, SLC12A2, STK33, NOCT, SPINK5, NT5C3B, MYOZ2, LEPROTL1, H2BC12, ZFPM2, MYF5, HIGD2A, RREB1, WDR54, UGT2A2, ZFPM1, SLC5A10, MRPS6, PDCD10, SLC22A13, SBK1, DRC10, TRAK1, TBX1, TLR6, RBBP4, NEU4, VPS4B, VEGFA, HSPA8, IFI6, SLC9A4, PDE4B, LXN, PNLDC1, RHOA, IDO1, ZNF281, FLT4, NOTCH2, MYH9, HECTD3, TSKU, IL15RA, TTLL6, TRIM11, GFRAL, LRRC49, GRHL2, P2RY12, NEDD4L, QKI, POLR1D, IFT81, MARCHF7, GOLGA1, PIAS4, PAWR, GLRA1, MIXL1, NPNT, PRKAR1A, KYNU, TENM4, MAGEA11, SHANK3, PFN2, PRKCE, SKIC2, H2BC11, HMBOX1, GOLPH3, SDC2, OTUD5, PIKFYVE, HEG1, GUCY2D, HPS4, LGALS3, UFL1, RACGAP1, NCK2, MED23, TMEM50B, NDUFV3, PDXP, FZD3, SLC6A5, KCNA6, HAUS7, P3H2, XPO1, SOCS2, PDE3A, STAP1, GCLC, NKX2-5, YARS1, PPP2R3C, TOMM40, SDK2, GSDME, TBC1D20, PDCD1, NEK7, KCNQ1, RAP2A, WNT10A, PCID2, RHOC, PRKCZ, NDP, NCMAP, PRKCA, NR1H4, SLC35D3, TRIM3, MLST8, ITLN1, GHSR, PTPRE, OLIG2, GLRA2, YBX3, PMEPA1, SLC12A1, LYVE1, RAB26, SHMT2, MPO, ZC3H14, SKIL, VAPB, NEB, POU2F1, SLC26A8, VIPAS39, LPAR2, TRIM69, RAB5C, PRKAR2A, GNA11, PEX10, RFLNA, PHIP, IRX5, PNCK, MECP2, NCKIPSD, RAG1, PSMD3, PCNA, RAB5A, SERPINA1, TENT5A, GPR65, SELENON, HBB, ZNF703, PAM, NDC1, YRDC, RSPO1, YOD1, RBBP6, SYNDIG1, HACL1, GPLD1, LBH, PINK1, UNC119, PARP9, LCE2B, HOXD3, HTR3D, ITGA11, NNAT, PYCARD, SASH3, EPHB2, SPON2, PLXNB2, OR10H3, SGO1, ENTPD3, SCNN1A, ICAM1, INCENP, IPO5, GPR155, XRCC6, PALM3, MYCBPAP, KRT16, NKIRAS1, ZEB1, SEMA4C, KIZ, SERPINA2, SERPINE2, RNF138, PKP4, TBR1, GATAD2B, KIF1B, KAT8, RCOR1

Column: peerj-13-20467-s006.xlsx-c5_go_v2023_2_Hs_symbols-Unnamed_616
Genes (261): ITGA2, PELI1, HIGD2B, HERC5, RASGRP1, RAPGEF2, NMUR1, MDK, SRC, NDRG4, UPF3B, NPR2, MKRN2, TBX18, SLC24A4, PRKCG, KRT5, RAB5B, SYNE1, RAB38, HERC2, YTHDF2, SEMA4D, TTLL7, P3H3, RAB17, PAPSS2, RNGTT, LGALS4, PRKAR2B, NODAL, RBBP7, SLC9B1, TPGS1, PAG1, PRKAR2A, POLR1E, ZFP36L1, RNF168, NUCLEOLIN, TMEM59, TERF1, LPAR5, NHERF1, IRX6, SLC51B, RYK, NLRP12, PDCD6, EPHB3, TRIM13, SLC5A11, TLE6, KAT7, GHITM, POU4F2, MYD88, KCNA2, ITPKB, RAB10, PATE4, MAGEA12, KCNJ9, IFI16, SOCS3, MTFMT, ZFYVE27, KCNE2, KLF11, PCBP2, MACROH2A1, H2BC12L, PHOX2B, PSMD6, SERPINA3, NEBL, ISLR2, GIGYF2, PDE5A, PKD1, GOLT1B, PDK3, OR56A5, MMP9, HMGA2, GLRA2, GSK3A, GALNTL6, ZNF358, RAB27A, OMA1, PML, KIT, SDC3, ZC3H12A, LBX2, RBBP5, SPACA6, RADIL, MRPS7, TAB1, KCNA7, PNLDC1, SUZ12, VASP, VEGFB, LEPROT, MOXD1, PPP3R1, NOTCH3, KRT17, WNT11, FGF3, NKIRAS2, HEG1, TBC1D21, TRIM31, GRM5, GPR37, HACD1, GOLGA2, MYPOP, PRKCI, UGT2A3, SPATA20, LMX1A, WDR90, ZBP1, GNAS, TOMM5, HSPA9, PFN3, SELL, PLA2G1B, RUNX1, RAG2, OTUD7B, XRN1, SIRT2, PRPS2, SEMA3E, RHOU, SCGB1A1, NTF3, NR3C1, PDGFA, PICALM, MRPS18C, NETO1, HOXD4, MRNIP, NOD1, GNAI2, PRKD1, HRAS, ZFPM2, PDCD10, IFTAP, STAT3, PSME4, PTBP1, SVIP, SBK2, HADH, PXDNL, STMN2, ZP3, SH2B1, LGMN, NCSTN, MED26, SKOR1, H2BC12, NOTO, UIMC1, PIP5K1A, TWSG1, PNKP, IER3, MYO9B, LTBP1, GRHL3, SLITRK6, SCNN1B, GATB, PRKCB, ROCK2, ZC3HC1, OR10H4, DRC9, RHOB, ING1, STUB1, RPH3A, PPP3CA, SKIC3, IFIT2, TRAK2, TCTN1, GET3, GLI3, SHH, TRIM7, MYF6, HTR3E, KDR, YARS2, MED1, HAUS8, IPO7, SIRPA, RBP4, HCK, PCK1, MT-ND3, NELFA, SIRT4, SLC12A2, ZDHHC5, HCLS1, ENTPD4, FMN2, RDH12, SLC12A3, SPRED1, NCS1, POU2F2, VCPKMT, SLC6A6, GPR31, SERPINA10, MAD2L1, NECTIN2, TMTC2, NKX2-1, TTC8, PEX12, TENT5B, IL17A, LCE2C, VPS13B, WASL, KCNQ2, MLXIPL, GLRA3, JAG2, VSNL1, SLC39A10, RFLNB, RAB7A, FZD9, TMEM119, KIF1C, GPR68, PSMA8, PAXIP1, OR56A1, PALMD, PTPRF, L3MBTL3, MKKS

Column: peerj-13-20467-s006.xlsx-c5_go_v2023_2_Hs_symbols-Unnamed_617
Genes (255): PPARD, ITGA2B, OR56A3, PTPRG, NMUR2, HACD2, MTCL2, MTG1, SBK3, TBC1D22A, RBP5, LGALS8, PDILT, HERC3, TBX2, PAK4, MPDU1, SIRT5, POLR1F, PRKCA, NHERF1, RPH3AL, PDCL3, SRPX, PRKCQ, TREM2, NLRP3, RNF169, H2BC12L, VCP, PRKAR2B, YLPM1, HES1, SIX3, THY1, NPHP3, H2BC21, RAB13, GK, TMEM59L, PARD3, YY1, SLAMF8, ZNF568, PRKN, MEF2A, NDST1, GOLGA3, PEX2, MLST8, TENT5C, HOXD8, PSMD7, TRIM46, WHAMM, RPL10, MLYCD, TNF, GATC, RFX3, FZR1, MAD2L2, HDHD5, NR4A1, GLRB, PIP5K1C, GHRL, VEGFC, PDCD2, PPP1R21, SMO, MLIP, SLC12A4, GRN, SH2B2, SLC6A7, SCNN1G, FGF4, RNMT, NELFB, VPS54, NOTCH4, MNAT1, KCNAB1, SLC12A3, PIAS1, NOG, NR1D1, PNPT1, GPHRA, NKX2-3, PSME4, KIF20B, RAB7B, LTBP4, SCRIB, OSR1, SLC9B2, TRIM14, PSMF1, IL17D, GAMT, RBP1, PRKD1, SPRY2, HMGB1, ISM1, RUNX2, MSH2, RHOBTB1, YBEY, EPHB4, LHCGR, IVNS1ABP, KLRB1, ZFYVE27, NIPA1, SERPINA4, MRPS9, TERF2, RB1, LEPROTL1, NEDD1, VPS72, ZMPSTE24, LAMP2, TTL, NEO1, MYO1B, RASGRP1, SPATA22, MT-ND4, SDC4, PRKCI, SPAM1, PFN4, HAX1, LRP1, RBCK1, WDR41, PDK4, RAB27A, USP2, P2RX7, IQGAP1, MADD, KLF4, SWAP70, RHAG, PCDH7, PCBP2, MYOD1, IFI16, NDN, KCNJ8, TOMM6, PYCR1, OR10H5, SELP, ULK4, NDEL1, LEF1, PARG, LMX1B, MYT1L, GPAT3, SLC39A6, TAB2, UGT2B10, TXK, HSPA8, KDM1A, IGF1, PDE12, STX1A, L1CAM, RARA, RINT1, RBBP7, PDCD4, GSK3B, PENK, SEMA3F, NCOA5, PKDCC, KHDC3L, SHROOM2, NKX6-1, HTR4, ING2, GMNC, SERPINA11, OR56B1, PAFAH1B1, ZER1, ZDHHC3, KCNK1, LCE2D, PLA2G5, TMTC3, RAB5C, IFIT3, SKOR2, TTLL9, ENTPD5, ZIC3, MKS1, RASSF1, SLC5A12, MED12, GRIA1, TM4SF1, IFI35, ZCCHC3, NEURL1, KCNA3, PDGFB, RBL1, WDR5, KRT18, GNA11, JMJD6, MDM2, PICK1, RAB27B, PPP3R2, WNT16, GIT1, ISL1, POU2F3, SMAD2, SYNGAP1, GNAZ, STAT4, HIP1, ZFP36L2, TRIM71, NOD2, SEMA4F, HADHA, NTRK2, MYNN, PTEN, GPRC6A, MRPS2, KCNQ3, HSPB1, HEPACAM, PRPSAP1, STOM, S100A12, SLU7, TRIM32, SKIC8, GPR37L1

Column: peerj-13-20467-s006.xlsx-c5_go_v2023_2_Hs_symbols-Unnamed_618
Genes (258): PCSK1, IGF1R, RNPC3, SORBS1, PGGT1B, HERC4, TWF2, VEGFD, ZFAND2A, MRRF, RASA1, PTEN, MRPS21, LAMA1, MLLT10, MR1, NOTCH1, ING3, GPS1, NNT, SLC12A5, PYCR2, POLDIP3, TRIM15, KCNA4, UNC5CL, NMI, RIOK2, HES5, PRKCZ, KCNQ4, LUM, MMUT, NDEL1, RBL1, PARK7, NRROS, SOD2, HTR5A, HOXD9, NHERF1, RBM14, RASSF3, RABEP1, PPP1CC, TNFRSF10A, MYOD1, KLRC1, GPRC5B, RASGRP3, RBX1, ZNF639, PCK1, POLA1, POU3F1, RAB3IP, WNT1, KCNAB2, MAGEA2, GPBAR1, SCYL1, TUBA1A, STX10, PRKDC, SLF1, PHF23, GAPDH, SYNGAP1, GRP, LPIN1, MNS1, GIGYF2, TBC1D22B, SYT4, SLC2A10, RBP7, PDE3A, GNA14, PKD2, SPATA24, KIDINS220, JAK2, MYOG, SLC5A2, HCK, UGT2B11, SCUBE1, LEP, PRAF2, RPS6KA1, LAMP3, GNAT2, PRPSAP2, GOLGA4, HADHB, NPC2, IL17RD, ENTPD6, USP20, RUNX3, IFIH1, PDGFRB, PER1, RHEB, SLC6A8, NPM1, OR56A4, PRKD2, SUMO1, GPS2, HMGB2, H2BC4, PTPRH, SPAST, MTG2, MEF2A, OR10J1, MEF2C, SH2B3, SHROOM4, GK2, TRIM38, SLC9C1, ZMYND11, HACD3, NR1H2, LGALS9, SMAD3, OSTN, PRKCB, GBA3, ISL2, LCE3A, STAT5B, HEY2, RHOBTB2, MZF1, PLAA, SLBP, YTHDC2, TENT5D, RBM10, PRKN, NECTIN1, IFI35, HES1, SYNPO, GLS, KLHDC3, SGCA, RAB2B, SLC12A4, NELFCD, NOTO, IST1, H2BC13, WDR33, VRK1, S1PR2, RAB31, TMED2, KCNK2, WNT2, POLR1G, PDPK1, ZDHHC12, RPL10A, SDCBP, RGMA, LFNG, FNIP1, MYO1C, MMP14, HSPG2, SRF, PIBF1, MLXIPL, NEFH, WLS, JUN, GRIN1, KDR, FGF5, GADD45A, MAEA, TRPC5, IFNB1, NEU3, HSPD1, TRIM72, SERPINA12, SLC11A2, NDP, PRKCH, VIM, TOMM7, WEE1, PKN1, NIPA1, PAK1, GSX1, MSH6, NOP53, ZMYND8, PFN4, EPHB6, PTGS2, SLC10A2, PPT1, SERPINA5, PTAFR, IQGAP3, TYK2, SSC5D, TERT, PDE3B, TBX20, RDH10, TSLIG1, NDN, HEATR1, TIAM1, ITGA3, PAEP, SEMA4A, PALLD, ZMIZ1, HIP1R, PID1, TRH, MAGI2, ZRANB1, GNB1, OR56B2, RNF8, TMTC4, KRT19, SEMA4G, IRAG2, TMEM87A, PDX1, SDC4, LIG4, PARD6B, PDE1B, PRKD1, LRP6, ZFPM1, MAL, NTRK3, SLC46A2, MT-ND4L, NIPA2, GNB2, PSEN1, RAB6A, YY1, TAF7

Column: peerj-13-20467-s006.xlsx-c5_go_v2023_2_Hs_symbols-Unnamed_619
Genes (252): SHC1, H2BC6, GNG7, NDN, GADD45B, IFNA2, OVOL2, SPATA25, NR1H3, SLC11A1, ING4, PYCR3, GOLGA5, SELENOK, GIP, USP33, GRWD1, FNIP2, RBPJ, LGALS3, GSX2, SLC12A6, PFKFB1, PSG9, PARP6, TRPM1, TBX1, WRAP73, STAT6, PHLDB1, TRIM16, ZDHHC5, SMO, RAB31, SCYL2, SASH1, PTGES2, MRPS22, MMP15, KIF14, TIAM2, WAC, POLR1H, LGR4, PRKG1, NT5E, NOL3, N4BP2L2, GPD1L, ZMPSTE24, KCNA6, LGALS1, WNT2B, RMDN1, PAQR3, POLR2G, GK5, IST1, MEFV, SLC12A5, PRDX3, ZC3H12A, PIDD1, TFEB, MRAP, RC3H1, HAGH, PTK2, RASSF5, HTR1B, PRKN, TNIP1, GCLC, SMPDL3B, MEGF10, LPIN2, NMNAT1, PRKCQ, LCE3B, IRAK1, UGT2B15, PDGFB, PGLYRP1, H2BC14, POLB, ISLR2, PARVA, NIPAL1, KCNAB3, GPS2, HGF, PRKX, HEXIM1, ZNF385A, IFI6, SEMA4D, IL18, HRAS, RPS6KA2, SLC5A3, HACD4, HCLS1, NECTIN3, ZBTB48, GARS1, LRP8, TESC, IFNG, STX16, MOAP1, SHH, VPS11, KLRC2, RASAL3, NELFE, PRKCI, PELI1, POU3F2, TAOK2, MLLT6, TRMT1L, USP1, MEF2C, RABEP2, MORC2, GSK3A, GLUD1, KCNQ5, RPA1, LAMA2, STAB1, RHEX, TRIM73, PGAM2, VIL1, NIPA2, KCNMA1, RAB6B, PCSK1N, ZP3, RDH8, PPP1R9B, HEBP2, NR1H2, RBM47, PTPRJ, TBX3, GNA15, KLHDC8B, TRIM39, PARP1, SERPINA6, ZMIZ1, SDC1, SYT11, RPL10L, LILRA2, OR56A5, PTGS2, TUBA1B, RUVBL2, FGF6, RNPS1, PROX1, ZUP1, RGS14, ITGA5, HERC5, PKN2, MT-ND5, ZNF418, SERPINA2, WNK1, NOS2, PANX1, NDRG4, NEFM, TMEM100, KDM1A, HTR6, MSI1, ZNF205, GNB5, EPRS1, TYRO3, RAB8A, MAGEA2B, SLC39A5, NGFR, SRPK2, PDK4, TBC1D24, MALT1, TNFRSF10B, ZC3H10, PTCH1, HTRA2, MYO5B, SMAD4, HIRA, PRAP1, MAGEA2, MYOM1, NPTX1, SLF2, KITLG, SEC13, NOTCH2NLA, TOMM70, PIK3CA, RHOC, PDS5A, RASSF2, MTIF2, PDCD1, OR56B4, IGF2R, MMD, SLIRP, LZTS2, GPX1, NXN, SPATA46, NDNF, MSTN, RBL2, TXK, GOLPH3, LAPTM4B, RCSD1, NOX1, SLC22A14, ENTPD7, SRPX, HES5, MYOG, KEAP1, RAB5A, KIF3A, ITGA4, JTB, SIN3A, PLAAT4, SORL1, NIN, SLC6A9, KRT2, PDGFA, TMEM87B, SEMA5A, HNRNPA2B1, WDR48

Column: peerj-13-20467-s006.xlsx-c5_go_v2023_2_Hs_symbols-Unnamed_620
Genes (254): PDGFRA, KIF20B, PAEP, PTPRK, ITGAX, KHDC1, SDCBP, LILRB1, ZNF385A, KCNRG, RABEPK, PDLIM5, RPS6KA3, RPL11, MRAP2, MYPOP, PYROXD1, PGM3, REST, NRAP, TMF1, GSN, NEUROD1, ING5, MTIF3, H2BC7, MRPS23, TBX5, GPX4, FOSL1, SNX4, RASGRP1, ZNF675, RAB6C, IL1A, GNG2, LAPTM5, TUBA1C, KIF3B, TYMS, SIRT2, TBX21, WWTR1, FGF7, PKP1, RAB8A, OR5A1, UGT2B17, ZYG11B, PRELID1, NEIL2, MACF1, PDPK1, KDM4D, GART, WNT3A, SUMO2, SCYL3, ZC3H12B, SRPX2, GLUD1, NDP, WNT3, PTPN6, SERPINA7, MLLT11, NOTCH2NLB, TAOK3, SLFN11, PYCARD, NOS1, POU3F3, PGR, TRIM17, PGLYRP2, NOX5, KCNAB1, PPP1CA, SMURF1, STAB2, RHO, PKN3, GPER1, PENK, KCNB1, TNFRSF11A, SOS1, PANX2, PDS5B, POLR2A, RAF1, SLC4A7, PLCB2, NR1H3, SELE, PDE4B, SLC12A7, MT-ND6, RHOD, NR1H4, PRUNE1, GADD45G, MLX, MEGF11, PPP2R1A, SLC17A5, GCLM, NUPR1, HUWE1, WNK4, PIK3R1, TFAP2B, RAB33B, HFE, PAWR, SLC25A12, HHLA2, SEMA5B, NINL, VPS25, TPI1, GNA11, OCLN, WBP2, GNLY, SLC22A3, RHEB, MAGEA3, RB1CC1, MPC2, WFDC2, LGALS3, HACE1, GPX1, PRKCZ, MEN1, IFNB1, SSC5D, TRPV2, H2BC15, LAMA3, OR56B1, PARVA, HNRNPD, NIPAL1, TMEM107, REG3A, MMD2, GNAI1, HJURP, TPBG, ITGB1BP1, SLC8A1, ZPR1, NAB1, SEPTIN11, PRKN, KANSL1, HTR7, GSTM2, MEIOC, KLHL13, MORC2, NIPAL2, GOLPH3, MAP2K1, LGMN, PRF1, PTK2B, RXRA, HAL, PELI3, TRIM74, MYOM3, MYO6, TLX2, IST1, ENTPD8, RNASEH2B, HELB, KRT20, NDUFB9, NOD1, ERAL1, TACSTD2, ZC3H12A, STX4, NPC1, PCSK2, RPA2, MSI2, USP13, PTEN, RCC2, GIT1, SPATA31A1, TRIM45, GORAB, HEXIM2, VRK2, NEK8, PIM2, PRKRA, TAMALIN, SPESP1, NLGN1, IGFBP2, LPIN3, LILRA2, ITGA5, SERPINA3, GOLGA6A, SLC5A4, IFT57, ZNF804A, ZNF580, OR10J4, THRAP3, IFNA2, SLC39A5, SHC2, SLC12A6, KLRC3, KL, PHLDB2, RELA, SMO, HERC6, ZCWPW1, TBC1D2B, HSF1, HTR2B, HDAC3, KCNQ1, MT-ATP6, MANSC4, RBM14, LCE3C, UVRAG, TYROBP, LRRC26, POLD1, TRPV1, SEMA4A, MMP16, IRAK2, PTPN23, PRL, SMARCB1, HAND2, RC3H2, PARP10, SEH1L, MAGEA2B

Column: peerj-13-20467-s006.xlsx-c5_go_v2023_2_Hs_symbols-Unnamed_621
Genes (255): TRPV4, GOLGA6B, SERPINA9, SUMO3, GNAI2, SHC3, GTF2B, RXRB, IFNB1, STAB1, TBXT, GJA1, NR1H4, RCHY1, MAGEA4, SMO, IGFBP5, PTGDR2, NLGN2, MAGEC2, UBASH3B, SLC5A5, GORASP1, SLC12A7, SLC22A4, SOCS5, MZF1, RABGEF1, TANC1, NEDD9, IRAK3, USP14, MMP9, PAF1, KIF4A, NRXN1, NIPAL2, ERAS, TUBA3C, PANX3, PDPK1, GLUD2, PARVB, PTPRM, MOS, IFNG, PBRM1, RHEX, WNT3A, TFAP4, TRIM75, PIEZO1, NPM1, ZWINT, KCNB2, KIT, RAMP1, GPX5, EP300, GRB10, PGBD5, RAB6D, LGALS9, ZNF683, TARBP2, PSEN1, PTK6, PRLH, MTAP, MERTK, IGBP1, STIM1, TRIM2, ITGB6, TSC1, RIPK3, H2BC17, FGF8, ITGA6, TNFRSF14, LGR4, SEPHS1, H2BC8, LCE3D, MYOF, SLC22A5, TICAM1, TAOK1, UBE3A, PTTG1IP, SNAP29, NEK6, ZC3H12C, ZNFX1, RPA3, MPO, PGR, POLR2E, OR56B2, RABGAP1L, NAB2, GP2, PYDC1, RPS6KB1, RHOF, WIPF3, HAP1, PIM3, PRKAR1A, PRORP, WARS1, SLC25A13, GADD45GIP1, ZMPSTE24, KCNAB2, RBM15, HLA-DMA, NOD2, PGRMC2, NIPAL3, GPNMB, MT-CO1, SEMA6A, RAB3A, OR10J5, PAWR, STX7, ZNF385B, PRL, KNG1, HERPUD1, MRPS24, MLXIP, NR5A2, NOX1, OGT, ROCK1, PRKD1, PRDM1, SLFN14, NOTCH2NLC, VTN, PROCR, PARP16, PYROXD2, SLIT2, GCSH, PDPN, TMEM231, SMARCA2, PRKAA1, PGLYRP1, PLEK, KLRC4, KANSL2, KCNQ4, NOS1AP, REG3G, HNRNPU, RCSD1, MMP2, SERPINA3, ODAM, REST, MLST8, MAP10, PDE4D, UXT, WDR5, NISCH, HGF, HDAC6, SIX3, ZC3H4, PLCG2, ITGA1, WNT7A, LILRB2, SETD5, LPXN, SEMA4D, TMEM106B, UGT2B28, SERPINA4, SPG11, IL1B, LATS1, KHDC3L, HAO1, SLC8A2, HYAL2, PKP2, HTT, TRAM1, FOSL2, SELL, HIF1A, TNFRSF1A, PTPN23, RC3H1, NFATC2, GOLPH3L, KCNS1, MAP2K1, PF4, PTPRB, GNPAT, MELTF, SFRP1, HEMK1, HAS2, GNA15, PER1, PPP1R15A, KHDC1L, LILRA4, RBX1, MTOR, PGLYRP3, NEUROD1, MRLN, PIK3R2, KRT222, RPL12, POU3F4, TRIM58, OR5A2, MAP2K2, MYRF, RGN, SLC12A8, LAMA4, STX6, POLD3, NDRG4, PROK1, TRAK1, HHLA2, LRRC38, INO80, MEIS1, TBX3, STAP1, GUCA2A, PCSK4, KLHL18, NPHP3, ITGB1, RLBP1, GATA1, TBC1D3, SPATA31A3, SOS2, HSF2, YAP1

Column: peerj-13-20467-s006.xlsx-c5_go_v2023_2_Hs_symbols-Unnamed_622
Genes (252): IGFBP7, GNAI3, WNT4, PRDM14, PAX2, KANSL3, GATA3, GLUL, SEMA6B, VWA2, RHOG, MPDZ, PTPRC, SUMO4, GJB6, PAX6, MTHFD1, LCT, HIBADH, NPRL2, TRIM77, PIM3, STX7, INO80B, MAP2K3, IGF1, MAP1A, LIN28A, TFRC, HFE, PARP1, HILPDA, SPG7, SOX9, ZMYND10, GPX7, ITSN2, GSTA1, FOXA1, PF4, PLIN5, RCE1, NEUROG1, LRRFIP1, NEFL, ERBB2, GTF2E2, NDST1, METAP1, OPHN1, GAK, PTPA, MAGEA6, QTRT1, MAGEF1, TIGAR, SEZ6, HSPA1A, MLXIPL, KIAA0319, NAA60, KCNS2, NOTCH3, SMAD1, MMP1, RABGEF1, SLC12A9, LAMA5, NODAL, NOS3, PRKDC, HP, IRGM, PHC2, ITGB3, RAC1, TRIM21, WNT9B, PGLYRP4, RAB7A, LIF, TCIM, TCAP, MT-ND3, PCYOX1L, NACC1, GOPC, NPNT, HERPUD1, SOD1, GOLGA6C, SLC12A8, MRPS25, VPS37A, PROK2, MTPN, PDPK1, SOS1, SLC5A6, SFTPD, ZC3H7A, STBD1, GPR137, TUBA3D, OLR1, UNC13D, ITGA3, HYAL3, PHB1, KIF5A, TSPO, NLGN3, IFNK, RPE65, NEXN, RHOA, PSRC1, NFE2, PTPRN, RBM15B, GNRH1, SLC8A3, IFNL1, NIPAL3, SKI, ROCK2, PXK, PKP3, RNASE2, LCE3E, ZC3H12D, NIPAL4, MSMO1, HAPLN1, HLA-DMB, MYRFL, MEN1, STRC, PLK1, MMP8, POLD4, STXBP1, TBC1D30, KRT23, SNTN, H2BC18, SEMA7A, PRKACA, PROSER3, PTGDS, RXRG, HGS, SERPINB1, UBTFL1, KRTCAP2, SLC25A1, RTN4, RELA, TNFRSF18, WAS, POU4F1, PIN1, OR56B4, TRIM67, MKKS, KCNB1, PPP1R15B, RFC1, TRAM1L1, TANC2, KLRC4-KLRK1, TSHZ3, RPA4, KCNC1, QDPR, MPST, PRLR, MTFMT, SELP, ZNRF1, ZNF622, ICA1, NRP2, POLR2F, ITGA7, SLC25A23, SNAPIN, PCDH1, SLTM, LRRC52, TREM2, EPHA2, KITLG, PDX1, NAPEPLD, NR4A3, NLRP5, TP53, MAP2K2, SHC4, STAB2, IL1RAPL1, PARK7, ICE1, KLHL21, UGT2B4, HDGFL3, PGLYRP1, PARP9, NOX4, SERPINA5, GPC2, SEPHS2, ZNF207, SPATA31A5, HLA-A, USP15, REEP1, PRKAR1B, LGR4, SLC30A1, RC3H2, PGLYRP2, FGF9, PIK3CA, PRR5, SMARCA4, TBX5, XBP1, GUSB, NRXN2, RMI1, RPL13, PTPN3, HAO2, PDPN, TMEM108, KHDRBS1, RAB3B, XRN2, RAMP2, GNAI2, MEOX1, GPAM, NECTIN1, MNAT1, HADHB, GID4, TNKS, LILRA5, KCNQ5, GREM1

Column: peerj-13-20467-s006.xlsx-c5_go_v2023_2_Hs_symbols-Unnamed_623
Genes (256): LDLR, STEAP2, PTPN1, NETO1, PDAP1, MAGOH, SOSTDC1, NMUR2, SH2D2A, RAC1, LITAF, SLC12A9, GPATCH3, LILRB1, GAS1, RAB3C, GNRHR, NFE2L2, ISL1, ULK1, PCDH10, PRKAR1A, GRIA1, LYL1, NBEAL2, SLC7A5, RP1, TBX6, SEZ6L, OR5AC2, MMP3, GLIS2, KCNS3, SMARCA5, KIR2DL4, GPC3, RCBTB1, WNT5A, SEMA6C, PINX1, PGLYRP2, MMP12, TMEM135, RHOH, PRKG2, RPL26, IVL, MAGEA8, KAT14, TRAM2, MTDH, HSPA5, KLRD1, HLA-DMA, ZBED6, GNAO1, GID8, MAP2K4, STX8, ICAM5, GPR137B, ZNF304, PTGS2, TIMP1, USP19, PYGO1, PDZD8, HPF1, NF2, PARP3, POLE, PHF10, HIBCH, VAMP7, IGF1R, ZCCHC4, PRG3, LCE4A, HEPACAM2, MPHOSPH8, IFT122, ZNRF4, SNF8, SERPINB13, PLK1, SLC8B1, PAX6, HGF, NUB1, GATB, ERBB3, KCNC2, SPG21, KIF14, ITGA8, RFTN1, RAB7B, KLHL22, IFNL1, MRPS26, RPL13A, LAMB1, RAC3, SEMA7A, PRDX3, GPM6A, SGK1, SKOR2, GNAQ, FOXB1, PYHIN1, METTL14, MRI1, RPTOR, TRIM71, KCNB2, PC, ITGA4, METTL3, PATZ1, PSEN1, NME5, PROCA1, RCC2, LACRT, PEA15, SVBP, ZSWIM2, YBX2, MTRES1, MOB1A, ITGB8, GSTA3, KIF5B, REEP2, NIPAL4, NSFL1C, GTF2F1, NPRL3, TBC1D4, RELL1, OXR1, MAP3K12, ICMT, TRIM8, PIK3R1, NSMAF, OR10K1, NF1, MMP9, POLR2H, GOLGA6D, PIN1, RPA2, MT-ND4, KCTD12, ORM1, NOX5, SORD, PELI1, MTOR, WASF1, MEOX2, PIAS1, HLA-DOA, MKRN2, TENM2, RFFL, SLU7, IGSF8, NACC2, HAPLN2, QTRT2, NOS1AP, FGFBP1, STXBP2, PLK2, HYOU1, S100B, TNFRSF1A, YEATS2, PHB2, TTBK1, INO80C, PBRM1, HIPK1, PF4V1, TCF12, SIK1, TGFB2, IL36R, SLC25A10, PTPRJ, PROP1, RNASE3, TRAF6, KLB, LILRA2, MZF1, GPX8, SPHK1, PGR, TREX1, SFRP2, SLC13A1, MTG1, PSTPIP1, ZC3H7B, KRT24, LRRC55, MAP1B, NOTO, SYT1, SPATA31A6, TUBA3E, TRIM22, TBC1D5, WWTR1, EPHX1, SLC25A24, PGLYRP3, VPS4A, STARD13, OR5A1, SMAD2, HHAT, SP1, TCL1A, ZMYND8, GLYCTK, LHX1, NLGN4X, RFX5, PTPRN2, PRR5L, HHEX, TNKS2, PKP4, NEDD4, PRMT2, SLC5A7, SERPINB10, TSPOAP1, NPC1, QSOX1, UGT2B7, NAALADL1, PRKCD, WASF2, SAFB, SERPINA6, HAP1, POU4F2, RAMP3, NPPB, HAMP

Column: peerj-13-20467-s006.xlsx-c5_go_v2023_2_Hs_symbols-Unnamed_624
Genes (251): PIAS4, MMP12, THAP1, TTC21B, PTPN11, MTG2, LRRK2, GLDC, ULK2, LILRA4, SNUPN, OR10K2, SERPINB3, MOB1B, RAB3D, RPL24, SLC25A25, PLSCR1, RPS27L, ITGA5, KMT2D, NANOG, TYW2, GOLGA6L7, PEAK3, KCNC1, PHEX, ITGA9, NPPA, WNT5B, YBX3, LCE5A, NPC1L1, STAT1, SERPINB11, HAPLN3, EPHX2, TAC1, GLRX2, PRDX4, PFKFB1, MAGEA9, NFKB1, RFPL1, MMP9, MPHOSPH9, RACK1, SALL1, FGFR1, JADE1, MSGN1, VPS4B, PHC1, METTL16, PAX2, SLC13A2, NCALD, HSPA8, KAT2A, IGF2BP1, SH2D3A, STXBP1, NLGN4Y, RIPK1, IL2, MAP1LC3A, MUSTN1, PLOD1, SACM1L, PCSK9, TCF15, SLC9A1, GPR137C, PGLYRP4, TNIK, IFNL2, NABP2, QSOX2, GPER1, HLA-DOB, ZGRF1, RHBDD3, KCNC3, PINK1, GTF2H1, ORM2, PRKCB, IGF2R, FOXC1, LAMC2, HRAS, GLYR1, PSTPIP2, SERPINA5, PCDH11X, NOVA2, POU4F3, MRPS27, PDCD10, WBP1, SGK2, TPST1, TRARG1, PCDHAC2, TFR2, SEZ6L2, HIPK1, HAX1, RHOJ, YEATS4, MT-ND5, PRKDC, HIPK2, STXBP3, NTNG2, NEDD4L, TRIM9, LPO, ITGA6, MORF4L2, NIPSNAP2, GNAT1, IER3IP1, GATC, MTOR, PIK3R2, PSEN2, ITPKA, SIKE1, GAS2, KGD4, TUBA4A, HIF3A, PRMT1, HAVCR1, NUDT19, PELI1, PGC, POLE2, NME8, TBC1D7, RAN, NACC2, SEMA6D, TRIM23, NQO1, TCL1B, RABGGTA, MAF, PTPRO, USP22, GSTM1, TIMP2, SLC25A11, IFT172, PROX1, SPHK2, TRIM72, SLC9A9, NUMBL, GPD1L, WDR54, KIF5C, LONP1, TRIM28, KRT25, UROC1, SPIRE1, RAC3, GRIK2, NOTCH1, REEP3, MAGOHB, RIF1, STON1, INO80D, TNFSF11, OR5A2, QRICH2, MTRF1, SLC1A1, YBX1, PTK2B, HAP1, NFE2L3, ZP3, SPAAR, RDX, SPATA31A7, OR5AK2, SOX11, SMAD3, PSMA1, NF2, SMG1, NNT, RAB8A, PRRT2, SLC5A8, PYHIN1, GNAQ, MAP2K5, HHATL, ZC3H8, ZNF365, KLHL9, PICK1, HIP1, MAP3K13, KCNT1, RCCD1, MESP1, NPPC, LIF, PTPRN, PDE4B, P3H1, SYVN1, RELL2, SPA17, PCSK5, HGFAC, LGMN, S1PR2, POLR2I, LAMTOR3, IHH, PKD1, ERBB4, KLRF1, RP1L1, VAMP8, NEDD9, RNASE7, NEUROD2, TUBB3, MFAP3, SERPINA7, KIR2DS2, PLAU, GRB2, PRKCI, H2BC21, ICAM3, SMARCB1, KIT, PGLYRP3, HLA-DMB, KCTD16, GPM6B, SH3KBP1
